Paper: PMC8261504 (part 161 of 183)
Source: Rummagene, which extracts columns of genes from supplementary tables. Genes are given as human symbols even where the study used another organism, and not in the table's order.

Column: ADVS-8-2101458-s006.xlsx-S_Table_8_1_TCGA-Unnamed_415
Caption: Supporting Table 8.1  Click here for additional data file
Genes (214): AADAC, AATF, ABI3BP, ACVRL1, AGTR2, AKAP11, AKAP12, AKT1, AP3M2, APBB1, APBB2, APP, AQP1, AQP3, ARG2, ASF1B, ATP1B3, BAX, BCAP31, BLM, BOP1, BRIX1, BRK1, BTG3, C16orf86, C3AR1, C4orf33, C9orf78, CALHM6, CALM3, CARD10, CASP4, CCNY, CD69, CDC42, CDV3, CDX1, CHTOP, CLASP1, CLDN1, CMKLR1, CMTM6, CORO1C, COX6B1, COX7A2, CPQ, CXCL1, CYLD, CYP4F8, CYP51A1, DHX36, DHX8, DLST, DLX5, DNAI3, DNMT1, DOCK1, DSP, DSTN, DUOXA1, ECPAS, ELOVL3, ELP5, ENSA, ENTPD4, EPHA1, EXOSC10, F3, FAM162A, FBL, FBXL7, FBXO7, FBXW10, FGF8, FHL1, FKBP4, FNDC3A, FTH1, G2E3, GAA, GADD45G, GMFB, GNAI2, GNG8, GNMT, GOLPH3L, GRAMD4, GRHL2, GSG1, GSN, GTF3A, GTPBP2, H1-2, H2AC17, HELLS, HERC1, HMGCL, HNRNPUL1, HTR6, IFFO1, IHH, IKZF2, IL1A, INCENP, INMT, KCNK13, KDM1A, KIF20B, KLF11, KLHL12, KLK6, KNTC1, KPNA4, LGR6, LIN52, MBD2, MCM6, MEFV, MFSD8, MLXIPL, MSI2, MXD1, MYO5C, NDUFAB1, NDUFB4, NEK4, NME1, NOLC1, NONO, NR3C2, NSD3, NUDCD1, OGDH, OR1J1, OTOP2, PAM, PARG, PARN, PCDH17, PCDH9, PCID2, PCK1, PDE4A, PDLIM1, PEX1, PGM2, PLD1, PLEC, PLPP5, PLXDC2, PNP, PPP3CB, PRELID1, PRR3, PTGER4, PTX3, RAB31, RAB34, RAPGEF2, REPIN1, RIN2, RIPOR1, RMDN3, RNF8, RORA, RPA3, RPL39L, RPS20, RTN2, SERPINI2, SHMT1, SLC25A36, SLC30A7, SLC38A1, SLC7A11, SLTM, SMAD1, SMIM14, SORBS1, SPAG1, SPRY4, SPTLC2, SRSF1, SUPT6H, SYCP3, SYPL1, SYT1, SYT4, TAAR2, TBCC, TFRC, TGM5, TLCD1, TMEM139, TMX3, TNFRSF8, TNFSF11, TOMM40, TTL, UBA5, UBC, VEGFB, VGLL4, VTN, WDR36, WDR81, WFDC2, WHR1, YKT6, ZBTB16, ZDHHC3, ZNF134, ZNF76, ZW10

Column: ADVS-8-2101458-s006.xlsx-S_Table_8_1_TCGA-Unnamed_416
Caption: Supporting Table 8.1  Click here for additional data file
Genes (222): ABAT, ABCC4, ABCG2, ABHD11, ACRBP, ADAM22, ADORA2B, AHR, AMPH, ANKMY2, ANP32A, ANTKMT, ANXA1, APTX, ARSI, ARTN, ASB5, ATG16L2, ATL1, ATOX1, ATR, ATRN, AURKA, BAP1, BCL2L2, BCL3, BMP5, BOLA1, BRCA1, BRSK2, C1orf122, CA4, CARD19, CAT, CCNB2, CCSER2, CDC6, CDC7, CDCA8, CDKN2C, CDKN2D, CEP43, CHAD, CHST5, CHTOP, COL3A1, COMMD10, COX6A1, CRYBA1, CST6, CTNNBL1, CTSL, CWH43, DCN, DCXR, DDX25, DDX51, DIPK1A, DNM1L, DSCAM, EBNA1BP2, EIF2AK3, EIF4G2, EMC2, EMX1, ENO3, ERBB4, ERI1, ETS2, ETV6, EXTL1, F7, FAM120A, FARSB, FAXDC2, FBRSL1, FERMT1, FKBP11, FLRT2, FYN, GJB3, GPR3, GPR55, GPR88, GSTP1, GTSE1, H2AC15, H3-3B, HLA-B, HSPA13, HTR7, IDH3B, IGFBP6, IL10RA, INSL4, ITPK1, KCNA1, KDELR3, KIAA0930, KIAA1958, KLK10, KPNA5, KRT18, KYAT1, LAMP2, LARP7, LCORL, LEPROT, LEPROTL1, LHPP, LIMK2, LRRC2, LYN, MCM7, MED11, MGST3, MLLT3, MMP16, MRPL13, MSL1, NAP1L1, NBEAL1, NDUFB4, NDUFC1, NIPAL2, NKD2, NMT2, NT5E, NUDT19, OGA, OIP5, OR1B1, OSTC, PAX5, PDLIM1, PDLIM5, PDP2, PECAM1, PER1, PFDN2, PIK3CD, PIP5K1B, PLP1, PLTP, PLXNA1, PNN, POT1, PPP1R12A, PPP2R3A, PPP2R5C, PRKAB2, PRKAR1A, PRKX, PRR5, PTPRO, RAB3C, RABL6, RARRES1, RECQL, REXO2, RNF138, RUNDC3B, SATB1, SET, SHFL, SKA1, SLC34A2, SLC35A1, SLC38A10, SLC6A6, SLFN5, SNRNP70, SOCS4, SOX17, SPEF2, SPINK2, SPRR1A, STAT1, STK39, STRN, SUGP2, SYF2, SYNE1, SYT17, TAGLN2, TBCD, TCTN3, TEAD2, TFPI, TGM6, TIMM23, TIMM50, TLL2, TMEM151B, TMEM37, TMTC2, TNFSF13B, TOMM34, TOR2A, TRIM35, TRIM7, TROAP, TSPAN5, TWSG1, TXLNA, UBE2B, UBR2, UHMK1, ULK2, UTP20, VAPA, VCX2, VEGFC, WIPF1, WLS, WNT11, ZFX, ZMIZ1, ZMYM2, ZNF347, ZNF486, ZW10

Column: ADVS-8-2101458-s006.xlsx-S_Table_8_1_TCGA-Unnamed_417
Caption: Supporting Table 8.1  Click here for additional data file
Genes (219): ABCB1, ACTR1A, ACVR1C, ADCY7, ADRB2, AHSG, AK4, ALAD, ALS2, AMPD2, APEX2, APOLD1, APP, ARL4C, ARMCX1, ARPC2, ARPC5L, ASH2L, ATOH8, ATP11B, ATP13A1, ATP2A2, BCAR3, BET1, BHMT2, BLMH, BRCC3, BRD2, BUB3, CALN1, CAMTA1, CANT1, CAV2, CD44, CDK1, CDKN1C, CHMP1B, CHRNA4, CLBA1, CLTRN, CNOT6, CNTN1, COL19A1, COQ2, CSNK2A1, CTNND2, CTR9, CTSB, CTSS, CXCL11, CXCR5, CYB5B, CYB5D1, DCLRE1C, DCP2, DDAH1, DDX27, DLL3, DUT, DYNC1I1, DYNC2H1, DYNLL1, ECPAS, EEIG1, EIF4A1, EIF4G2, ELOC, ELOVL7, EMILIN2, ENPP3, FADS6, FAM110D, FAM219A, FGF18, FILIP1L, FNTA, FOXJ2, FUT8, FZD5, GALK1, GBP1, GBP2, GLB1L2, GNPTAB, GPR160, GSN, GTF3C2, HAGHL, HERC3, HHEX, HIVEP3, HMGN4, HOXC11, HSPB1, HSPD1, HTATSF1, IAPP, IFNGR1, IL10, IL18RAP, INTS9, IQGAP2, ISCU, KIF15, KIF20B, KIF5B, KIRREL3, KRAS, LDB1, LDHA, LDHB, LHX2, LPAR3, LRRTM2, LYZ, MBNL1, MCM3, MCRIP2, MRPL48, MRPS2, MYC, NCKAP1, NDST2, NEO1, NME1, NPAS4, NQO1, NSD3, NT5DC2, NT5E, NUP93, OIP5, OSBPL11, PEX5, PIP4K2B, PKMYT1, PLEKHM3, PLXNA2, PML, PODXL2, POLE3, PPP1R35, PQBP1, PRR13, PSIP1, PSMD12, PTDSS2, PTH, PTPN14, RAB4A, RAD17, RASGRF2, RBBP7, RHOQ, RLIG1, RPL37A, RPRD1A, RPS18, RPS29, RTL8C, RUNDC3A, S1PR2, SACS, SAV1, SCIN, SCRIB, SECISBP2L, SEMA6A, SERPINE1, SGMS1, SH2D1A, SH2D2A, SHMT1, SLC16A7, SLC17A2, SLC25A20, SLC27A6, SLC2A6, SLC36A2, SLC4A7, SLC6A11, SLC7A5, SMAD3, SNRPN, SPPL2A, SRGAP2, STAT1, STK3, TBC1D19, TBCE, TCEAL2, TENT5C, TFCP2L1, TGM7, TIMM13, TMED2, TMEM165, TNFRSF11A, TP53I11, TPD52, TRAM1, TRAPPC6A, TUBB2B, TYROBP, UBXN6, UCK2, UTP23, VPS26C, VPS8, VSNL1, VSTM2L, VWF, WRAP73, WRNIP1, WSB2, XCL1, ZNF217, ZNF444, ZRANB2

Column: ADVS-8-2101458-s006.xlsx-S_Table_8_1_TCGA-Unnamed_418
Caption: Supporting Table 8.1  Click here for additional data file
Genes (218): A2M, ACBD3, ACKR3, ADGRL3, AGFG1, AK1, ANKS1A, ARG2, ARNT2, ARPC1B, ASNS, ATIC, ATP2B4, ATP9B, AURKB, BARD1, BHLHE22, BNIP2, C3orf18, CACNB3, CAMK2B, CBX3, CCDC78, CCNG2, CD1E, CD2, CDC5L, CENPL, CEP55, CGNL1, CHSY1, CHSY3, CISD3, CLN3, CNN2, COL4A5, CSPP1, CXCL8, CYTH3, DAPL1, DBR1, DCAF7, DCLRE1C, DDIAS, DDX1, DDX3X, DMTF1, DNAJB6, DNAJC9, DPM1, DPM2, DPT, DVL1, EGLN1, ELAVL1, ENPP2, EPHA4, EVI2B, FAM107B, FAM120A, FAM20A, FAM219B, FAM229B, FAM89B, FAT2, FER, FMNL3, FOXC1, FOXH1, FUBP3, FXYD1, GLP2R, GLYATL1, GNA11, GNG10, GPR12, GRHL3, GRIPAP1, GRPEL2, GSDME, GYS1, H2AC11, H2BC5, HCAR2, HDAC4, HOPX, IFIT1, IFT25, IGFN1, IL32, IL33, ILF2, ILRUN, IMP4, INAVA, INHBA, ITPRID2, KANK1, KCNC2, KCNK2, KCNN4, KLHL25, KLRK1, KMT5A, LAMC1, LEMD3, LGALS1, LRRC34, MACROH2A1, MAGED1, MAP1B, MAP3K2, MARVELD1, MBP, MEGF10, MICU1, MRC1, MRPL35, MRPS7, MTHFR, MXRA7, NAA20, NCF1, NHLRC2, NME7, NR3C2, NUDT12, ODC1, OLFML3, OTUD4, PARP3, PCDH19, PDGFA, PDK4, PEDS1-UBE2V1, PGK1, PGM1, PHYHIP, PIN4, PLA2G6, PLAGL2, PLXNA3, PNISR, POLR1D, POLR2H, PPFIA1, PRR3, PSAT1, PSD2, PTGR1, PTGS1, PTTG1IP, PUM3, PYGL, QKI, QSER1, RAD23B, RALBP1, RALGAPA2, RCAN1, REG3A, RIPK4, RMND1, RPL30, RRN3, SAMD4A, SCAND1, SCN3A, SDCCAG8, SH3GLB1, SHOX2, SLC1A3, SLC22A2, SLC25A1, SLC4A8, SLC8A1, SNCAIP, SNRPA, SP100, SPIC, SPON1, SPP1, SPTLC2, STARD13, STARD3, STIL, STK17B, TAF6L, TAPT1, TBPL1, TBXT, TCP1, TENM1, TIMM8A, TIMP1, TLN1, TMEM222, TMX1, TOB2, TPPP3, TRIM33, TRMT2B, TSLIG2, TSTD1, TTC1, UCHL5, UGP2, UQCRB, USP24, UTP20, WDR33, WEE1, XPO1, ZC3H6, ZFP62, ZNF263, ZWILCH, ZYX

Column: ADVS-8-2101458-s006.xlsx-S_Table_8_1_TCGA-Unnamed_419
Caption: Supporting Table 8.1  Click here for additional data file
Genes (214): ABCA6, ABCC5, ACSL4, ACTR1A, ADTRP, AEN, AFG2B, AK1, AKR1B1, ALAD, ALOXE3, ARF1, ARFGEF1, ARHGEF10L, ARID4A, ARL6IP5, ART4, ASH1L, ATP1B3, ATP6V0A4, ATP6V0E2, ATP6V1G1, BAK1, BFAR, BICDL1, BIRC3, BOP1, CABCOCO1, CALD1, CALU, CAPG, CAPN7, CCL11, CCNE2, CCT3, CD2BP2, CD59, CDC6, CDV3, CEBPA, CENPF, CHAF1A, CIMAP1B, CLIP1, CNTLN, COPS3, CPAMD8, CPD, CPNE5, CREB3, CRHR2, CRLF1, CTHRC1, CXCR1, DAAM1, DAGLA, DDX21, DNAJB9, DNHD1, DOK6, DRAM1, DRC3, DUSP1, DUSP5, ECHDC3, EI24, EIF3B, ELAVL2, EMC4, ENO2, FAM3B, FBP1, FFAR4, FGF18, FGG, FICD, FITM2, FREM1, FSTL1, G0S2, GAD1, GAGE5, GBP7, GIPR, GPR19, HACD2, HLA-DQA1, HMGA2, HMOX2, HSD17B2, HSPH1, ID1, ID3, IL10RA, ITGA6, ITGB4, KCNN4, KCTD9, KIF14, KLF2, KLHL18, KLRB1, LIMA1, LPGAT1, LRRFIP1, LRTOMT, LYVE1, MALT1, MAP2K3, MECOM, MEIS1, MFAP5, MFNG, MIA2, MRPL24, MSH6, MT1G, MVP, MYLK, NANOS1, NDUFB6, NDUFS8, NF1, NKAPD1, NMT2, NPNT, NUF2, OLIG3, OPN4, P4HB, PARPBP, PAWR, PAX8, PBXIP1, PDGFA, PDGFC, PEG10, PHKB, PIK3R3, PKP1, PLA2G10, PLCB1, PLXNA4, PMFBP1, PNPLA3, POLD2, PRMT7, PRR5L, PTTG1, PUM2, RAB31, RABEP1, RAN, RANGRF, RAP1A, RBM45, RNF111, RNF141, RPRD1A, RPS10, RPS14, RSBN1, RSRP1, RSU1, S100A10, S1PR5, SDC1, SESN1, SIAH3, SLC16A9, SLC1A1, SLC25A13, SLC7A1, SLC9A2, SLF1, SMCO3, SOCS2, SOCS7, SPTLC1, SSBP2, SYNC, TACC2, TAF11, TASOR, TBC1D13, TBL1XR1, TGFB1, TGFBR2, TGIF2, TIE1, TIMP2, TMC6, TMEM97, TMT1A, TNFSF13B, TNNT2, TOPBP1, TPM1, TRMT1L, TSPAN31, TUT7, UBE2C, UBQLN2, UBR5, UPP1, VCP, VSNL1, WLS, YME1L1, YWHAZ, ZC3H13, ZNF318, ZNF71, ZWINT

Column: ADVS-8-2101458-s006.xlsx-S_Table_8_1_TCGA-Unnamed_420
Caption: Supporting Table 8.1  Click here for additional data file
Genes (216): ABCG1, ADSS2, AFAP1L1, AHI1, AK3, AKAP10, AKTIP, ALG8, AMZ2, ANGPTL4, APC, ARHGEF18, ARL1, ASH1L, ASPH, ASTN2, BHLHE22, C1S, C3orf62, C5orf34, CALCOCO1, CALHM5, CALML4, CAMK4, CCDC15, CCL20, CD3D, CD3E, CD46, CD99, CDCA5, CHODL, CHORDC1, CHRNB1, CHTF8, CLEC2A, CSF2RA, CTDSP1, CTPS1, CUL5, CX3CR1, CXCR2, CYB5R3, CYP1B1, CYP27B1, CYP39A1, CYYR1, DBR1, DDAH1, DENND2C, DEPTOR, DNA2, DNAJB9, DPEP3, DPP10, DUT, EAF1, EID1, EMILIN3, EXO1, FAR1, FER, FNTA, FOLR2, FOXN4, FUT8, FZD6, GALNT2, GAPDH, GET4, GLG1, GLTP, GNG8, GPR101, GPR87, GRK3, GSS, GTF2H5, GTF2IRD2, H2AC11, H2AC7, HDAC6, HIGD1A, HIPK3, HIRIP3, HNRNPAB, HNRNPR, HOXA13, HPS1, HS2ST1, HSPA1A, IER3, IGFBP1, IGFBP3, ISM1, ITGA4, ITGB1, ITGB1BP1, JARID2, KDM6B, KIF15, KLF9, KLHL14, KLHL21, KYNU, LBP, LPP, LRRC3B, LUC7L3, LYVE1, MAFK, MAPRE3, MBD2, MEF2A, METAP1, MGRN1, MIOS, MMRN1, MRPL23, MRPS30, MT1HL1, MTCH1, NBN, NCF2, NDFIP1, NDRG2, NDST2, NIN, NMT2, NPR2, NUP54, OIP5, OR8D4, OSTM1, PAGE5, PARD3, PARP1, PARP11, PARP14, PCNX1, PCSK6, PDE1A, PDGFRL, PFDN5, PHB1, PHGDH, PLK4, PLSCR1, PLXNB1, PLXNB2, POLD1, PPM1B, PRDX3, PREX1, PRKCB, PRKD3, PRKDC, PRNP, PRR11, PRRC2A, PSAP, PSMC4, PSMF1, RARA, RASL12, RFESD, RGS16, RIOK2, RPL23, RTTN, RUNX1T1, RUSC2, SCLT1, SERF2, SESN1, SGK1, SLC38A2, SLC67A1, SLC9A3, SLCO4A1, SLIT1, SNX19, SNX2, SPINT1, SPIRE2, SRC, SRI, SRM, SRRM1, ST6GALNAC6, TATDN2, TC2N, TDG, TDO2, THAP2, TIMP3, TM7SF3, TMEM171, TNFRSF10B, TNPO1, TNRC6A, TOB1, TPCN1, TPD52L2, TUBA4A, UPP1, UROD, VCAN, XPA, YES1, ZFAND2A, ZMYND8, ZNF385B, ZNF551, ZNF621, ZNF639

Column: ADVS-8-2101458-s006.xlsx-S_Table_8_1_TCGA-Unnamed_421
Caption: Supporting Table 8.1  Click here for additional data file
Genes (220): AAAS, ACOT13, ACTR2, ADAM19, ADRA1D, ADRA2A, AK3, ANKRD36, AP1S2, ARGLU1, ARHGAP19, ARHGAP20, ARLN, AS3MT, ATP6V1B2, AURKA, BCL10, BCL2L11, BPIFB1, BPIFB2, C10orf67, CALB1, CAMK2N1, CASP3, CD1C, CD55, CD79A, CDC16, CDK16, CDKN1A, CHTF8, CIPC, CLEC5A, CLIP1, CLNS1A, CNTNAP2, COL27A1, CUL5, CXCL10, CYB5R1, DCTN4, DDX56, DGKB, DHRS12, DNAJC3, DPEP3, DSP, DYNLL2, EDN1, EID3, EIF4G3, ELAPOR1, EPB41L1, ERGIC2, ERGIC3, ETS2, EVA1C, FBLN2, FEN1, FERMT2, FIP1L1, FOXG1, FOXO1, FUT1, FXYD5, GABBR2, GAS1, GDE1, GGNBP2, GLOD4, GNG11, GPN1, GPR137B, GPR155, GSTA4, GUK1, HACD2, HCFC2, HKDC1, HSPB1, HTRA1, IDH3B, IFIT1B, INHBA, INPP5A, ITGA1, ITM2A, JAK1, KIF18A, KIF23, KIFBP, LAGE3, LCK, LDOC1, LGALS14, LHX3, LIG1, LIG3, MALSU1, MCTP1, MED10, MPEG1, MPHOSPH9, MSC, MSH2, MSH6, MSI2, MYBL1, MYO5C, NCAPD3, NDRG1, NDUFS4, NECAB2, NFATC1, NFS1, NME1, NOP53, NUDC, NUP155, OARD1, OR5F1, OSBPL2, OXSR1, OXTR, PABPC4L, PARM1, PCDH8, PCYT1A, PEX6, PLA2G4C, PLEKHG5, PLXNB2, PNMA2, PPP3CA, PRAF2, PRDX6, PRIM2, PRKG1, PRR5, PRSS2, PSAT1, PTMA, PTTG1, PUDP, PYGO2, RAB22A, RAET1G, RAI14, RAVER1, RBM12, RC3H2, RDH10, RILPL2, RND3, ROCK2, RPAIN, RPGR, RPGRIP1L, RUVBL2, RYR1, SAT2, SCFD2, SEPHS2, SFPQ, SHLD2, SHPRH, SIAH2, SIK1, SKAP2, SLC26A2, SLC4A7, SLC5A6, SMPD1, SNCA, SNN, SNRPD1, SNX19, SOD2, SPRED1, SPTB, SPTLC1, ST8SIA4, STING1, STK17A, STMN2, STYK1, SYVN1, TBCE, TBL1X, TCIM, TFEB, TGM3, TIMP4, TLCD5, TLE2, TMEM177, TMSB15A, TNKS, TOMM20, TOP1, TPM4, TRAP1, TRIM39, TRNP1, TSC22D3, TSPAN33, TTC3, UBA52, UTP18, WNT1, XAF1, YTHDC1, YWHAZ, ZBTB35, ZCCHC18, ZCCHC3, ZFAND2B, ZFR, ZNF274, ZNF281

Column: ADVS-8-2101458-s006.xlsx-S_Table_8_1_TCGA-Unnamed_422
Caption: Supporting Table 8.1  Click here for additional data file
Genes (218): AATF, ACE2, ACP1, ACY1, ADISSP, AGPAT4, ALOX15, AMN1, ANKRD40, ARFIP1, ARPC4, ARPC5, ASXL1, ATP5MC1, ATXN7, BMP2K, BMP4, C11orf52, C12orf75, C18orf54, CA4, CALM2, CASP8AP2, CBX5, CBY1, CCDC137, CCL3, CCNA2, CDK17, CEP41, CGAS, CLEC4G, CMTR1, COL21A1, COP1, CRYGA, CSH2, DBI, DDT, DDX60, DHX9, DKC1, DKK2, DNAJC14, DNM1L, DOCK4, DPYSL2, DRAM2, DSG2, DST, EBNA1BP2, EIF5B, ELAVL3, ELP3, ENC1, EOGT, EVC, EXOSC8, FBXO15, FGFR2, FIBCD1, FNIP1, FOS, GABPA, GLDC, GNA13, GNPAT, GPC6, GPX7, GRK6, GSK3B, GSR, GSTM3, H4C8, HIVEP2, HNRNPA0, HOXB7, HPF1, HYI, ICA1L, IDE, IFI6, IFTAP, IGF2BP3, IGSF3, IL1R2, IL6ST, INSIG1, INSL3, ITIH4, JUNB, KIAA1549L, KIF4A, KLF2, KLK8, LCP2, LIMA1, LRP8, LYST, MARK3, MAST2, MATN2, MEPCE, MKNK1, MMP2, MMP7, MOB1A, MRPS18B, MRTFB, MT1G, MTFR1L, MZT1, MZT2B, NAMPT, NAPG, NCAPD2, NDUFV2, NINJ2, NOAZFP, NOC3L, NPNT, NSD2, NSD3, NT5C3B, NUBP1, NUDT7, NUP210, NUP93, NXF1, OAT, OPTN, OR5AP2, OR6V1, PCDH8, PCOLCE, PDE3A, PDK4, PGM5, PIM1, PKP3, PLBD1, PLP2, PLPP1, PLXNB3, POLD2, POLG, PPM1G, PPP4R3A, PRB4, PRDM8, PTAFR, PTCH1, PTN, PTPRG, RAB18, RAD51C, RAPGEF2, RASA1, RBX1, REEP6, RGS16, RNF122, RPL12, RUNX1T1, S100A6, SASS6, SCP2, SEC24D, SEPSECS, SERINC1, SERPINA5, SFXN3, SGK1, SGMS2, SH3GL2, SIX2, SLC16A13, SLC19A1, SLC1A1, SLC25A20, SLC3A2, SLK, SOHLH2, SORCS2, SP100, SPSB2, SRPX2, SRRM1, SRSF4, STYXL1, SUMO1, SUMO3, SYNM, SYTL3, TATDN3, TES, TGIF2LY, TIAM1, TIMM21, TLL1, TMED6, TMEM209, TMSB15A, TNFSF13, TOB1, TOM1L1, TOX, TP63, TUBA3C, UBE2L6, UBE2R2, UBL5, USP16, USP9Y, WDR1, WIPI1, WNK1, YTHDC1

Column: ADVS-8-2101458-s006.xlsx-S_Table_8_1_TCGA-Unnamed_423
Caption: Supporting Table 8.1  Click here for additional data file
Genes (212): ABCA9, ADGRB1, ADGRL1, AEN, AK1, ALKBH7, AMBP, ANKRD46, APBB2, ARAP1, ARMC10, ARRB1, BCAP31, BIRC5, BMPER, BRD2, C3orf80, CACHD1, CANX, CARD6, CCDC59, CCNG1, CD1D, CD81, CDH5, CDS1, CEP135, CFL2, CHSY1, CLN3, COL15A1, COL4A1, COL9A3, COMP, COX5B, CREB3L2, CRH, CSPP1, CSRP1, CTR9, CYC1, DARS2, DCTPP1, DOCK1, DZIP3, ECHDC2, EGLN3, EIF2AK4, EIF4B, ENPP2, EPRS1, FBXO25, FEN1, FKBP4, FNDC5, FOLH1, FOXD4L3, FRMD3, FUS, FZD6, GABPB1, GBF1, GCFC2, GGCT, GLB1L, GMEB1, GNB5, GPR137B, GTF3C4, HDAC2, HNRNPD, HOXA10, IER5, INPP1, ITPR2, KANK3, KANSL1, KLHDC9, LATS1, LBR, LCN8, LGALS3, LIN37, LRRC32, LRRC8A, LRRN3, MAFK, MAGOHB, MAL, MANSC1, MARF1, MASTL, MAT2B, MBD4, MEIS1, MEST, MFSD2A, MROH1, MRPS27, MTFR1L, MUC5B, MYBL1, MYDGF, N4BP2L1, NAGA, NDRG2, NDUFA5, NDUFAF2, NFYC, NKX2-1, NMNAT2, NRP2, NUDT2, NUDT22, NUP58, OR52L1, P2RY14, P3H2, PBX3, PCID2, PDAP1, PDIA4, PDIA5, PEX13, PEX19, PGAM4, PHF19, PHKB, PKP3, PLXNC1, PMPCB, POLB, POU3F3, PPP1R15B, PPP2R2A, PRB3, PRKDC, PRKRA, PRMT2, PRRG3, PSMA6, PTCD3, PTP4A2, PURA, RAB29, RAB40B, RB1, RBMX, REL, RELCH, RGMB, RILPL1, RIOK3, RPRML, RPS26, RRAS, SCARB1, SCFD1, SDR39U1, SELENOT, SEPHS1, SFXN1, SIK1, SIMC1, SLC25A28, SLC25A32, SLC2A3, SLC35B1, SMAD6, SMC2, SOD1, SOX4, SP110, SPARC, SPTSSA, SRF, SRGN, SRSF11, SSX2, ST3GAL6, STIP1, SYPL2, TACO1, TACSTD2, TCP11L2, TCTN1, TEAD2, TFF1, TGFA, TIMM21, TIMP1, TLL2, TMEM154, TMPRSS6, TNFRSF1A, TNIP2, TPM1, TRIO, TRIP10, TSPAN4, TYROBP, UQCRC2, VAMP8, VARS1, VASH1, YTHDC2, ZDHHC17, ZFP36L2, ZHX2, ZNF222, ZNF560, ZSCAN5A

Column: ADVS-8-2101458-s006.xlsx-S_Table_8_1_TCGA-Unnamed_424
Caption: Supporting Table 8.1  Click here for additional data file
Genes (213): ABCA8, ACTN1, ALDH3A2, ALDH3B1, ANKRD13A, APLNR, APOH, APOL6, ARFIP2, ARL4A, ARMC9, ATL1, B3GNT8, BABAM2, BCKDHB, BDH2, BOLA1, BUB1B, C3, CA2, CAB39L, CCDC126, CCN1, CCN4, CCNQ, CCS, CD248, CD83, CDKN1A, CDKN1B, CEACAM1, CELA1, CEP57, CKS2, CLINT1, CNIH4, COL22A1, COPS8, CPEB4, CRY1, CSNK2B, CSRP2, CTF1, CTSC, CYP2R1, DAD1, DCUN1D3, DEFB105A, DEFB132, DGAT2, DHX8, DHX9, DIMT1, DLAT, DOCK5, E2F5, E2F8, EBP, ECHS1, EPRS1, ERCC4, EVA1A, EXTL1, EZR, FAM117A, FAM174C, FAM89B, FEZF2, FGFR1OP2, FNDC3A, FOXA1, FOXK1, FOXN2, FXYD5, GALK2, GCFC2, GLB1, GOSR2, GP1BB, GSTO1, HAUS6, HDGFL3, HEPH, HMGB3, HMGCR, HNRNPH3, HPGD, HSPA5, HSPA8, ICA1, IFT80, INTS13, IRF2BPL, ITPR2, ITPR3, KCTD2, KIF20A, KLHL40, KRT17, LAMTOR3, LANCL1, LARP6, LIMCH1, LIMS2, LITAF, LOX, LPGAT1, LPL, LRRC40, MACROD1, MADD, MAMLD1, MARK2, MET, MFAP1, MIOS, MMP10, MRPL9, MST1R, MTPN, MUC19, MYBL1, NCAPG, NEGR1, NET1, NRG3, NRIP3, NUDT21, ORAI3, ORC5, OSR2, PARM1, PDLIM3, PEMT, PHACTR3, PIEZO2, PIP4K2C, PLA2G7, PLGRKT, PLXND1, PPFIBP2, PPIH, PPP1R3B, PRKAG2, PTH2R, PTPN22, PTPRD, QTRT2, RAI14, RBM8A, RBMX, RCC2, RGN, RIPK2, RIPK3, RNF38, RPIA, RPL15, RPP30, RPS6KA2, RRAD, RXFP4, S100A10, S1PR2, S1PR4, SCMH1, SCRG1, SELL, SELP, SERPINE2, SFXN2, SIK3, SLC22A5, SLC25A10, SLC30A9, SLC35A5, SLC39A10, SLCO1A2, SLCO3A1, SOWAHC, SPON2, SPTLC2, TACR2, TCIM, TK1, TMCO6, TMEM263, TMEM63B, TMPRSS15, TNNT1, TNRC6B, TNS2, TOR3A, TP53INP2, TSC2, TUBA3C, UBA1, UBE3D, ULBP1, UMPS, USP22, USP5, VCL, VEGFA, VLDLR, VRK3, WEE1, WNT9A, XPNPEP3, ZCCHC2, ZCCHC8, ZNF512B, ZNF678

Column: ADVS-8-2101458-s006.xlsx-S_Table_8_1_TCGA-Unnamed_425
Caption: Supporting Table 8.1  Click here for additional data file
Genes (213): AARSD1, ABAT, ACAA1, ACADSB, ACOT13, ACSL1, ACY1, AMH, APBA2, AR, ARL4C, ATP11A, ATP1B1, ATP7B, AVP, BBOF1, BMP5, BPGM, BTBD10, CA2, CALM1, CALM3, CAMK1G, CAMSAP2, CCDC102A, CCN6, CCR1, CD180, CD38, CDC45, CDC6, CDCA7, CHAF1A, CLCN2, CLNS1A, CMPK2, CNOT7, COL1A1, COL6A3, CYP19A1, CYP7A1, DHODH, DIP2C, DIS3L, DNAJB1, DOCK11, DUSP1, DUSP9, EIF4B, EMP1, ENAH, EPAS1, FA2H, FAM171B, FAM234B, FHL1, FKBP1A, FLRT3, FYN, FYTTD1, FZD7, G0S2, GMNN, GNE, GPD1, GPM6B, GPRIN1, GRK6, H2AC7, HMCES, HMGN5, HNMT, HOMER1, HSF2BP, HSPBP1, HUWE1, HYAL3, IFIH1, IFT81, IL18, IMPACT, INPP4B, ITGB7, ITM2A, KCNA6, KCNJ8, KIAA1217, KISS1, KLF15, KNTC1, KRT17, L3HYPDH, LIPT1, LNPEP, LNX2, LRRC75A, LY96, MACF1, MAGEA3, MAN1C1, MAOA, MAOB, MAP2K2, MAST4, MATK, MBD4, MCEE, MCM3AP, MDFIC, MELTF, MINDY2, MMP15, MOCS3, MTX1, MYBL2, MYO5B, NIPSNAP2, NKX2-8, NUDT21, OPRM1, OPRPN, OR52B6, OSBPL9, PASK, PAXIP1, PCBD1, PCDH1, PDCD4, PHTF2, PILRB, PLCL2, PLGRKT, PLIN2, PLK4, PLPP5, PLSCR1, POLA2, POLD2, POLR1C, POLR2C, POLR2F, POM121, PPFIBP2, PPIP5K2, PPP2R1A, PPP4R3B, PREX1, PRPF3, PSME3, PTF1A, RAB2A, RAB37, RAB3B, RAD54B, RBBP4, RDH10, RIMS1, RMND1, RNASEH1, RUVBL2, RYBP, SARAF, SASH1, SBNO2, SCAMP1, SCRG1, SEC23IP, SEC62, SERBP1, SERPINB7, SESN2, SHC1, SHROOM3, SIAE, SLC14A1, SLC25A36, SLC30A2, SLC35D2, SLC39A1, SMARCD1, SPATA7, ST3GAL4, STEAP3, STK17B, STOML1, SUN5, TCEA1, TEAD1, TEC, TFAP2B, TGDS, TGFA, TIMM22, TKTL1, TMEM35B, TPBG, TRPC3, TRPC4AP, TRRAP, TSR1, TUBA1A, TUBB2A, UBA7, URI1, UVRAG, WDR31, WDR46, WFIKKN1, ZBTB37, ZFP36, ZMAT4, ZNF281, ZNF560

Column: ADVS-8-2101458-s006.xlsx-S_Table_8_1_TCGA-Unnamed_426
Caption: Supporting Table 8.1  Click here for additional data file
Genes (210): ACER3, ACTB, ACVR1B, ACYP1, AKR1E2, AKR7A2, AKT3, ALAS1, AMIGO2, ANGPT1, ANKRD6, APOL5, ARCN1, ARHGEF26, ARID5B, ARRDC4, ATP2C2, ATP5PD, ATP6V0C, ATP8A1, BANP, BCKDHB, BRCA1, C1QBP, CAGE1, CALM2, CAMK2B, CCDC127, CCND1, CCT2, CD36, CDC123, CDH1, CDKN3, CDX1, CEACAM21, CHI3L2, CKAP5, COL5A1, COPS4, CRYM, CTH, CXCL1, DDX3Y, DDX5, DENND3, DEPDC7, DHRS7, DKK3, DLL3, DOCK1, DOK7, DOP1A, DYNC2I1, DYNLT3, EGR1, EGR2, EIF1AX, ENY2, EPRS1, ERAP1, FAM181B, FASTKD4, FBLL1, FBXO5, FGFBP1, FKBP4, FTSJ1, FUNDC1, FXYD5, GATA2, GINS4, GSN, GSTA4, GTF2F2, HGS, IBTK, IDS, IL6ST, ING1, INHBB, KCNQ1, KNG1, KRT6B, LAD1, LMO2, LRRC32, LSM5, LY6E, MAGEA6, MANSC1, MAP3K2, MAT2A, MATN3, MBOAT2, MCM10, MFAP1, MFGE8, MIEF1, MMRN2, MORC4, MPZL1, MRPS16, MRPS2, MTA1, MYL2, NCOR1, NDC80, NDUFC1, NFKB1, NMU, NUDT1, NUP107, OR10A2, ORMDL3, OTUD7A, OXCT1, OXSR1, PAMR1, PCMTD2, PDCD6IP, PDE4D, PKM, PKMYT1, PLA2G6, PLIN2, POLR2F, PRP4K, PSIP1, PSMD11, PYROXD1, RABGGTB, RAD9B, RAI1, RASGEF1A, RBMS1, REG1A, RETREG1, RIMKLB, RPN1, S100A11, SAMD9L, SELENOW, SEPHS2, SERBP1, SGCD, SGSM1, SH3KBP1, SLC25A12, SLC25A14, SLC2A12, SLC39A6, SLC39A8, SLC7A1, SLC9A2, SMAD7, SNN, SNRNP70, SNX1, SORBS1, SOX1, SOX5, SPIN3, SPPL2B, SPSB2, SRPX, SRPX2, SST, ST6GALNAC4, SUCNR1, SVIP, TAF9B, TARDBP, TBC1D22A, TBXA2R, TCERG1, TCF21, TGFBI, TIMM22, TLE1, TMEM184C, TMEM186, TMEM59, TOP1MT, TOR1AIP2, TPM1, TRIM27, TSEN15, TSR1, TUBA1A, TUBG1, TXNDC17, TXNIP, UBE2A, UBE2B, UBE2G1, UCK1, UCN, UGP2, VANGL1, WAS, WBP4, WDR75, WNT4, WWC2, XRCC2, ZFAND2A, ZNF205, ZNF266, ZNF426

Column: ADVS-8-2101458-s006.xlsx-S_Table_8_1_TCGA-Unnamed_427
Caption: Supporting Table 8.1  Click here for additional data file
Genes (211): ADGRB2, ADNP, ADRB1, AHI1, ALDH1A2, ALDH3A2, ANGPT2, ANOS1, APOC1, ARFGAP2, ARID2, ARL6IP6, ASB8, ASCL4, ATP5MC3, ATP5MF, ATP6AP1, ATP6V0C, AUTS2, BLVRB, BTBD2, BZW1, C9orf85, CA9, CALM3, CALML5, CAPRIN2, CCDC117, CCDC12, CCDC69, CD180, CD44, CDH3, CDK1, CDK18, CDKN1A, CDV3, CENPC, CENPV, CFAP61, CFL1, CFLAR, CHN2, CLIC2, COL12A1, COL18A1, COL9A1, COL9A2, CP, CTPS2, CYP2A7, CYP4A11, DDX3Y, DECR1, DENND2D, DENND6B, DMRTA1, DNAJB11, DSG2, DUS2, EDARADD, EIF6, EN1, ENG, ENO3, ERLEC1, EXOSC2, EXOSC4, EXTL3, FAM199X, FAM32A, FANCD2, FASTKD2, FGF3, FKBP11, FLAD1, FOXP2, FOXS1, FZD1, G3BP1, GDF15, GFRA2, GGTLC2, GINS1, GRAMD2B, H2AC7, HAT1, HAUS6, HNRNPUL1, HS3ST2, HSD17B2, HSPA1A, HTRA4, IL32, INAVA, IQCK, KANK2, KATNB1, KCNJ2, KIAA1549, LAMP2, LARGE2, LIMCH1, LMOD1, LRFN2, LXN, MAN2B2, MAPK12, MBNL2, MCL1, MDC1, MESP1, MEST, MFNG, MID1, MPHOSPH8, MPP7, MRE11, MRPS18B, MSH6, MSX2, MTCH2, MTRFR, MYO5B, NACA, NAV3, NBN, NDFIP2, NEUROD1, NEXN, NHERF1, NME4, NOC3L, NOSIP, NPTX1, NRCAM, NSMCE1, NUAK1, NUP153, ODF2L, OR6C2, OTC, OXLD1, PA2G4, PCBP2, PDHX, PDK4, PHTF2, PIDD1, PIGF, PIK3R3, PKD2, PLXNA2, PMP2, PRAG1, PRNP, PRPS1, PSENEN, PTP4A2, PTPRJ, RAP1GDS1, RBAK, RBM24, REG1B, RFFL, RHBG, RHOA, RMND5A, RNF217, RPF1, RPS10, RPS9, RRAD, RRM2, RXRA, SAA2, SAP18, SERPINB7, SGK1, SLPI, SMC3, SPG11, SRP14, SSR3, STMN1, TCEA1, TERF2, TGIF1, TIPARP, TMEM143, TMEM167B, TNFRSF10D, TNFRSF12A, TOR3A, TPBG, TRAFD1, TRAPPC13, TRAPPC2L, TRIM14, TTC28, TUBA1C, TYW5, UBE2B, UBE2R2, UBE2T, UPK1B, WRN, ZNF207, ZNF280C, ZNF33B, ZNF688

Column: ADVS-8-2101458-s006.xlsx-S_Table_8_1_TCGA-Unnamed_428
Caption: Supporting Table 8.1  Click here for additional data file
Genes (210): AAGAB, ACADL, ACLY, ACOT9, ACTN4, ACTR2, ADAMTS18, ADCY8, AGPS, AKAP1, AKAP12, ALPK3, AMD1, ANGPT4, ANO4, ARHGAP4, ATP6V1H, BAK1, BTAF1, C14orf119, C1S, C2orf69, CAD, CCDC28A, CCDC86, CCHCR1, CCL13, CCND1, CCNL1, CCT7, CD274, CDC50A, CENPV, CEP295, CHMP4C, CNOT2, COL4A5, CORO2A, COX6A1, CSTF2, CXCL12, DCBLD2, DCLK1, DCLRE1B, DDB2, DDX59, DGCR2, DHX34, DIS3, DLG1, DLGAP5, DNAJB2, DNAJC2, DRAM1, DUOX1, DUSP4, DUSP6, EFEMP1, EHBP1, EIF5B, ELOVL2, EMILIN3, EPRS1, F7, FANCG, FEZF2, FGF7, FOXM1, FRAT2, G0S2, GABRG1, GARRE1, GBP1, GEMIN7, GFM2, GINS1, GIPC2, GIT2, GMCL1, GOLGA2, GPC1, GRIA1, H2BC5, HBP1, HDAC2, HS3ST6, HSD17B4, HSPE1, IGFBP3, IL13RA2, IRF2BPL, KCTD10, KRT81, LAMTOR2, LIMK1, LPL, LY6D, LYN, MADD, MAGED2, MAPK9, MED7, MERTK, MFAP2, MFHAS1, MGST3, MKI67, MRM1, MRPL33, MRTFA, MSL1, MSMO1, MTAP, MYO18B, NFKBIB, NHSL3, NPNT, NPSR1, NUCB1, NUMB, OPRM1, OR13G1, OR6C4, ORC5, PCCB, PFDN6, PGCKA1, PGM2L1, PHTF2, PHYH, PIK3IP1, PITPNC1, PITPNM2, PKP2, PLPP5, POLA1, PPIG, RAB1A, RAB43, RAB6C, RAG1, RANGAP1, RAPGEF3, RCC1, REEP5, REG3A, RELA, RGL2, RHCG, RORC, RPN2, RPS25, RSRP1, RYR3, S100A3, SALL2, SCRN1, SEC23IP, SEC62, SEPHS1, SERINC2, SGPL1, SHMT1, SLC12A6, SLC37A2, SLC44A2, SMARCA4, SMC5, SMIM15, SNAP29, SNRPD2, SORT1, SOX4, SSU72, ST8SIA4, STARD4, SUPT6H, TAGLN2, TANK, TCF19, TCTN2, TGFBR2, TM9SF1, TMED5, TMEM109, TMEM128, TMEM45A, TNN, TNS1, TRIM2, TRMT13, TSKU, UBE2D1, UBE2D2, UBE2S, UCP1, UFSP2, UQCC4, VMP1, WWP2, XRCC5, YY1, ZBTB18, ZBTB44, ZFAND2A, ZNF367, ZNF91, ZPBP2, ZSCAN10, ZSWIM8

Column: ADVS-8-2101458-s006.xlsx-S_Table_8_1_TCGA-Unnamed_429
Caption: Supporting Table 8.1  Click here for additional data file
Genes (206): ABCA1, ACAA2, AGO2, AGXT, AHCY, AKIRIN1, ANGPTL1, ANTXR1, AP3S2, APEH, APOBEC3F, AREL1, ARFIP2, ARHGAP4, ARHGEF17, ARLN, ARPC3, ATP5PD, ATPAF2, BCL2L14, BIVM, BLCAP, BLTP2, BMP4, BMPER, BORCS7, C11orf24, C1D, C1QL2, C6orf120, C6orf62, CALU, CAMK2N1, CBX3, CBX5, CCL20, CCRL2, CCT5, CDC45, CDK9, CFL2, CHAC2, CLCNKB, CLK2, COA1, COL7A1, CPSF6, CREBL2, CRIM1, CRYGC, CTSB, CTSD, CUL2, CWC27, CYP46A1, DCAF1, DEFB103A, DKK1, DNTT, DOK1, ECI2, EDNRA, EFEMP1, EIF2B2, EPN3, EXOSC1, FABP5, FADD, FAM193A, FEZ1, FGF9, FOS, FOXF2, FZD10, GABRP, GALNT3, GAS2L1, GINS2, GJA1, GNG2, GNPNAT1, GPR150, GPS1, GSDME, GSTM1, H4C3, HAGH, HELZ2, HERC6, HRAS, HSD17B12, HSPA1A, HTR6, IFRD1, IGFBPL1, IGSF5, IMPA2, ITGA2, JAML, JRK, KCNK4, KCNN4, KCNS3, KDM8, KIFAP3, KLF5, KLF6, KLHDC3, KLHL13, LAMC3, LARP7, LIMCH1, LIMK2, LRP12, LRRC20, LUM, MAL2, MAP7D1, MAPK1, MAPK14, MCFD2, MED4, MMD, MT2A, MTSS1, NAE1, NCBP2, NIPAL3, OGG1, OLFM1, OR56B1, OR8S1, OTOP2, P2RX5, PABPN1, PCYT1A, PDS5A, PGM1, PGRMC2, PHLDA2, PHLDB1, PIR, PKIG, PLG, PLK2, PNLIPRP1, POLE, PPP1R12A, PPP2R5A, PRDX3, PRMT3, PSMD14, PSMD6, PSPC1, PTGS2, QPCT, RAB9B, RAC2, RAD51AP1, RALB, RCAN3, REG3G, RGS4, RHOB, RRAS, RSF1, RTN4, SCO2, SCYL2, SETD7, SGCB, SIPA1L1, SIVA1, SLC25A33, SLC9A2, SNCA, SNCG, SPC25, SQSTM1, STAT6, STK17B, SYNJ2, SYT10, TBC1D17, TCEA2, TEX261, TIMP3, TLN1, TMEM245, TMEM63C, TNFRSF21, TPT1, TTC1, TVP23B, UBAC1, UBE2D2, UBE2D3, USO1, VAMP7, VIPR2, VIT, WDR6, ZBTB26, ZBTB34, ZNF230, ZNF638

Column: ADVS-8-2101458-s006.xlsx-S_Table_8_1_TCGA-Unnamed_430
Caption: Supporting Table 8.1  Click here for additional data file
Genes (205): ABCG2, ACKR3, AGTR1, AHCYL1, AKR1B1, AKR1C3, AKTIP, ALOX5AP, ANGPTL2, ANKRD33B, AQP5, ARL13B, ARMCX1, ASRGL1, BACH1, BAZ1B, BBOX1, BCAR1, BCL11A, BEX4, BIRC5, BRAF, BRSK2, CAAP1, CALR, CCR1, CCT6B, CD24, CD63, CDC6, CDK1, CDK9, CFLAR, CHI3L1, CLCN5, CLDN3, CLEC14A, CLIP3, CMTR1, CRY1, CTNNB1, CTSA, CYB5R2, DCBLD2, DDIT4, DFFB, DGAT1, DNAL1, DRAM1, DUSP7, EEF2K, EFNB2, ELP3, FAM114A1, FASLG, FN1, FOXN3, FXR1, GABRA2, GDF3, GPD1, GPR84, GTPBP1, H2BC21, HERPUD2, HOPX, HOXB7, HSPB8, ICAM1, ID1, IPO11, ITM2A, ITPRID2, KIF4A, LAMP2, LEF1, LY6E, MALSU1, MBD2, MBL2, MCM3, MEF2A, MEIS2, MGRN1, MIS18BP1, MMP3, MRC2, MRPL11, MRPL28, MUC2, MYEOV, NCALD, NCAPH2, NEDD9, NEK2, NEMP1, NPPB, NR4A2, NUDT5, OR6S1, OVOL2, PALM, PAQR8, PDGFRB, PDXP, PECR, PEPD, PFKM, PICK1, PIM3, PLEK2, PLIN2, PMPCA, PNMT, POLR1H, POU3F1, PPP1R11, PPP1R14B, PRPF6, PRR15, PUM3, PXDN, RAB1B, RABGGTA, RBM8A, RDX, RECQL, REG4, RFTN2, RHBDD2, RHOB, RHOV, RIOX2, RNASEH2A, RNF149, ROCK1, RPL19, RPL22L1, RPL27A, RPP25, RPS21, RRM2, RUNX1T1, S100A9, SANBR, SAP30BP, SELENOI, SELL, SEMA6A, SEPHS1, SERPINB1, SH3RF1, SHC1, SLC11A2, SLC12A4, SLC24A3, SLC35D3, SLC38A1, SLC38A4, SLC6A1, SLC7A5, SLC9A1, SLC9A5, SLK, SNRPG, SNX8, SORL1, SOX7, STON1, STRN3, STX1A, SUV39H1, SYNE1, TAB3, TBC1D31, TENT5C, TES, THBS4, TIAL1, TIFAB, TIMM9, TM7SF3, TMED7, TMEM171, TNFSF11, TRIM14, TRIM2, TST, TTK, TUBA1C, TWF1, UBB, UBE2D3, UBE3A, UPP2, VDAC3, VTCN1, WNT4, WNT9B, WTAP, YKT6, ZC3H13, ZNF107, ZNF26, ZNHIT2

Column: ADVS-8-2101458-s006.xlsx-S_Table_8_1_TCGA-Unnamed_431
Caption: Supporting Table 8.1  Click here for additional data file
Genes (210): ACER3, ACTG2, ADI1, AKAP1, AKAP10, ALMS1, AMIGO2, ANGPTL3, ANKRD11, ANTXR2, APOA2, AQP5, ARSH, ART1, ATRAID, BCCIP, BLTP2, BLVRB, C1RL, CA3, CADM2, CBX5, CDC20, CDC42, CDC50B, CDK2AP2, CDKN2AIP, CHST11, CHST14, CLC, CLPP, COL22A1, COL4A1, COL9A1, CSF1, CTU1, CXCL14, CYP11B1, CYRIB, DBNDD2, DCAF1, DCAF8, DDIT4, DDX1, DEFA4, DEGS1, DEPP1, DGKB, DNAJB4, DNAJB6, DNMT3A, DOP1B, DPYSL2, ECT2, ELOVL3, EMC2, EMILIN3, EPHB6, ETV3, ETV5, F2RL1, FAF1, FAM217B, FASTKD5, FBXL8, FDFT1, FRMD4B, FTCD, FYCO1, GABBR2, GABRD, GALNT18, GAPDH, GAS2L3, GLRA2, GLYAT, GNA14, GNL2, GSK3B, HACD4, HESX1, HHAT, HMMR, HNRNPC, HOXA3, HSPB7, IFRD2, ITGA3, ITGB1BP1, ITM2C, KCTD20, KIF15, KIF18A, KLHL41, KLHL8, KXD1, LDHA, LGALS3, LRR1, LSM4, LTBR, LZTFL1, MAPRE2, MARCKS, MCF2, MDN1, ME3, MEAK7, MED13L, MIA2, MOSMO, MPZL1, MRPS12, MRTO4, MTHFD2, MYCN, NCAPG, NCBP3, NEDD9, NFIL3, NFYA, NMU, NPIPB3, NUB1, NUCB2, NUTF2, OR6F1, PAFAH1B1, PAICS, PCNX3, PDE2A, PDLIM2, PIGZ, PLAT, PLD1, PLEKHM1, PLXDC1, PNISR, POLH, POU3F2, PPDPF, PPP4R1, PRXL2C, PSMB5, PSMD1, PTGER4, RAB12, RAD51, RASL12, RBBP7, RECQL4, RGS17, RHOC, RINT1, RMI1, ROR2, RPL9, RRAGA, RUVBL2, SALL3, SCHIP1, SDC1, SELENOP, SEMA4B, SERPINA1, SERPINA9, SFTPC, SHISA2, SLC12A6, SMAD4, SNX16, SOAT1, SPIRE1, SPOP, SRGAP2, SRP9, STAT6, STC2, TARBP1, TCEAL4, TGFBR3, TIMP3, TMEM63B, TMIE, TMX4, TNFRSF1B, TOP2A, TRIM28, TRIM41, TRMT10A, TRMT1L, TTL, TUFT1, UBAP2L, UBE2E1, UNC5B, UPB1, USP1, USP4, VPS13A, WIPI1, WNK1, WNT5A, WWOX, ZNF140, ZNF177, ZNF195, ZNF277, ZNF28, ZNF326
